Source: Rummagene, which extracts columns of genes from supplementary tables. Genes are given as human symbols even where the study used another organism, and not in the table's order.

Genes (83): ILK, DSC2, GSC, FN1, STAT3, TGFB3, ESR1, VPS13A, PTK2, ITGB1, MMP9, MMP2, STEAP1, DSP, PDGFRB, FZD7, TMEM132A, DESI1, COL1A2, MITF, GNG11, PTP4A1, WNT5A, CAMK2N1, MST1R, CDH2, SNAI2, MAP1B, TIMP1, ITGA5, IL1RN, COL3A1, WNT11, CTNNB1, ITGAV, TFPI2, IGFBP4, SNAI1, FGFBP1, BMP7, ERBB3, SNAI3, CDH1, WNT5B, COL5A2, EGFR, TGFB1, KRT14, GSK3B, JAG1, BMP1, FOXC2, NOTCH1, RAC1, MSN, TCF4, CALD1, NUDT13, ZEB1, TWIST1, TSPAN13, AKT1, CAV2, TCF3, AHNAK, TMEFF1, ZEB2, SMAD2, NODAL, VIM, KRT19, MMP3, RGS2, PLEK2, SERPINE1, TGFB2, F11R, OCLN, SOX10, VCAN, KRT7, SPARC, SPP1
Column: cddis2013442x5.doc-0-
Caption: Click here for additional data file

Genes (31): CDH1, CDH2, MAP1B, F11R, SNAI1, DSP, VCAN, ILK, SOX10, ZEB2, FN1, BMP7, MST1R, MITF, AKT1, ESR1, ITGA5, ZEB1, JAG1, WNT5A, MMP2, KRT19, WNT5B, VIM, IL1RN, FGFBP1, WNT11, GNG11, TWIST1, ERBB3, SERPINE1
Column: cddis2013442a.pdf-0-Unnamed_4

Genes (50): SNAI3, CAV2, NODAL, PTP4A1, DSC2, AHNAK, EGFR, KRT7, TCF4, TGFB3, COL3A1, DESI1, PDGFRB, BMP1, SMAD2, CAMK2N1, STEAP1, GSC, TIMP1, MMP9, STAT3, PLEK2, FOXC2, SPARC, TSPAN13, CTNNB1, COL5A2, TCF3, FZD7, COL1A2, VPS13A, TMEM132A, NUDT13, ITGB1, SPP1, RGS2, OCLN, KRT14, SNAI2, MSN, PTK2, NOTCH1, IGFBP4, TGFB2, RAC1, ITGAV, CALD1, TMEFF1, GSK3B, TFPI2
Column: cddis2013442x4.doc-0-Gene_Symbol
Caption: Click here for additional data file

Paper: PMC3847320
